Paper: PMC3963915
Gene lists read by software from the paper's tables and supplementary files (Rummagene). Names were converted to human gene symbols, whatever the organism studied; row order is not kept.

Column: pone.0092677.s006.docx-0-Gene_Symbol
Caption: **Table S4**  Subset of genes that were associated with intrauterine growth, DNA methylation, oxidative stress, and As-related genes. Quality control: +: Quality control passed for given sequence, −: Quality control not passed for given sequence. Embryonal growth: Number of sequences Agilent array = 294 (160 unique genes); Number of sequences Agilent array after quality control filtering = 289 (158 unique genes). DNA methylation: Number of sequences Agilent array = 102 (49 unique genes); Number of sequences Agilent array after quality control filtering = 101 (48 unique genes). Oxidative stress: Number of sequences Agilent array = 275 (154 unique genes); Number of sequences Agilent array after quality control filtering = 269 (152 unique genes).(DOCX)  Click here for additional data file
Genes (352): ABCA1, ABCC1, ACACA, ACE, ACOT11, ACVR1, ACVR1B, ACVR2A, ACVR2B, ACVRL1, AFDN, AGT, AHR, AIFM1, AKR1C3, ALDH1A1, ALDH3A2, ALOX12, ALS2, AMD1, ANGPTL7, APC, APH1A, APLNR, APOE, APP, AQP9, ARAP3, ARC, ARID1A, ARID4A, ARID4B, AS3MT, ASZ1, ATF2, ATF7, ATF7IP, ATOX1, ATRN, ATRX, BAK1, BAX, BAZ2A, BCL2, BECN1, BMPR2, BRCA1, CA3, CAMK2G, CAT, CBS, CBX1, CBX3, CBX5, CDKN1A, CDKN2A, CDX2, CHAF1A, CHD8, CHRNA4, COPS2, COPS5, COQ7, CRIPTO, CSNK2B, CST3, CTCFL, CUL1, CYBB, CYGB, CYP2E1, DAG1, DCTN1, DIABLO, DICER1, DLD, DLX3, DMAP1, DNMT1, DNMT3A, DNMT3B, DNMT3L, DUSP1, EHMT1, ENPP2, EOMES, EP300, EP400, EPAS1, EPN1, EPN2, ERCC1, ERCC2, ERCC3, ERCC6, ERCC8, ETFDH, EZH2, F2, FABP1, FGF8, FKTN, FLII, FLT1, FOS, FOSL1, FOXA2, FXN, G6PD, GAB1, GATA4, GATAD2A, GCLC, GCLM, GCM1, GCM2, GINS1, GMFB, GNA13, GPX7, GRK2, GSC, GSS, HAND1, HBEGF, HELLS, HFE, HIF1A, HIRA, HMOX1, HMOX2, HNF1A, HNF1B, HORMAD1, HSD17B10, HSP90B1, HSPB2, HTT, HUS1, IDH1, IGF2, IGF2R, INSR, INTS1, IPCEF1, ISCU, ISL1, JAK2, KAT2A, KAT7, KDM1A, KIAA0586, KMT2A, KMT2E, KRAS, LAMTOR1, LDLR, LEP, LIAS, LIMS1, LRRK2, MAOB, MAP2K1, MAPK14, MAPK7, MAPT, MAX, MBD1, MBD4, MCL1, MESP1, MEST, MET, METAP2, MFN2, MGAT1, MGMT, MICB, MIS18A, MMP2, MMP9, MOV10L1, MPO, MSRA, MT1E, MT1H, MT3, MTOR, MUC1, MUTYH, MYC, MYCN, MYL1, NAMPT, NAPRT, NASP, NBN, NDUFA12, NDUFA6, NDUFB4, NDUFS2, NDUFS8, NEIL1, NFE2L1, NFE2L2, NFKB1, NGFR, NODAL, NOS2, NOS3, NOTCH1, NQO1, NRF1, NUDT1, OGG1, OSR1, OTX2, OXR1, OXSR1, PARK7, PARP1, PARP2, PAXIP1, PCGF2, PCSK4, PDCD2, PDLIM1, PDSS2, PELO, PEMT, PES1, PICK1, PIK3C3, PLCG1, PLD6, PLK4, PNKP, PNO1, POMT1, PON2, POU2F1, PPID, PPP1R15B, PRDX1, PRDX2, PRDX3, PRDX5, PRDX6, PRKCD, PRKN, PRMT7, PRNP, PSEN1, PSIP1, PSMB5, PSMC3, PSMC4, RAC1, RAD50, RAD51, RAD9A, RAD9B, RAF1, RAPGEF2, RASA1, RASGRF1, RB1, RBBP8, RBL1, RDH10, REN, RINT1, RNASEH1, RNF2, RPS6KB1, RRM2B, RSPO3, RXRA, S100A12, SCARA3, SDHD, SELENOK, SELENOP, SERPIND1, SGK2, SHH, SIRT1, SIRT3, SLC25A19, SLC34A2, SLC39A2, SLC8A1, SMAD2, SMAD4, SMARCA4, SMARCA5, SNAI1, SNCA, SNRPN, SNX1, SNX2, SOD1, SOD2, SOX11, SOX4, SPINT1, SRRT, SRXN1, SS18, STK25, TAL1, TAT, TBP, TBX20, TBX5, TCL1A, TDG, TDRD1, TDRD9, TGFB1, TGS1, THBD, THOC1, TLN1, TLR4, TNF, TOPBP1, TOR1A, TRDMT1, TSG101, TTYH1, TUBG1, TXN, TXNIP, TXNRD1, TYMS, UCN, UCP3, UHRF1, USP7, VAV1, VCL, VHL, VNN1, WLS, WRN, XAB2, XDH, XPA, YBX1, ZEB2, ZNF830
